Paper: PMC6506502
Source: Rummagene, which extracts columns of genes from supplementary tables. Genes are given as human symbols even where the study used another organism, and not in the table's order.

Column: 41598_2019_43548_MOESM1_ESM.docx-0-gene_symbol
Caption: HCC-characteristic prognostic gene signature for the development of the molecular subtypes of HCC (Table **S1**)  Table S1
Genes (183): ACD, ACYP1, ADH7, AGO3, AK5, ALOX12B, ALOXE3, AMIGO2, ANO1, APOA4, ATF4, ATXN2, BCLAF1, BRWD1, BTN2A2, C1S, CACNG1, CADM1, CBL, CCDC170, CD1B, CENPE, CENPM, CLNS1A, CNGA1, COA4, COXFA4L2, CREB1, CREG1, CSNK2A1, CXCL10, CXCL11, CXCL13, CYP2R1, CYSLTR2, DDX17, DDX50, DENR, DESI2, DGKZ, DNAH6, DNMT3L, EDN1, EIPR1, ELAVL4, EOGT, EPS15, ERCC8, FAIM, FAM184A, FAM216A, FANCE, FASLG, FBXW12, FGF1, FLT3, GABRA5, GAP43, GFAP, GOLIM4, GTF2H5, GTPBP1, GZMA, GZMB, HHLA2, HIPK3, HOXC8, HPSE2, ICAM2, IL21R, IMPDH2, IQSEC3, IVNS1ABP, KCNJ2, KIF18B, KIF20B, KMT2D, LAMP1, LBR, MAPRE1, MBTD1, MCL1, MCM10, MCM2, MLF2, MMP12, MPL, MPPE1, MRPL9, MRTO4, MSLN, NCLN, NDC80, NEB, NEDD9, NES, NIP7, NMB, NME5, NPEPPS, NRP1, NSUN7, NUAK1, NUP37, NUP50, OR7A5, P2RX4, PABPC3, PAK1, PBX1, PCDH17, PLXNA2, PNLIPRP1, PPA2, PPARG, PPP6R3, PRAME, PRMT8, PRPF19, PRR14L, PTHLH, PTPN2, RAB35, RABL3, RNASEH2A, RNF8, RO60, RPL14, RPS6KB1, S100A12, S100P, SEMA3F, SEMA6A, SERPINI1, SH3PXD2A, SIKE1, SLC17A4, SLC17A7, SLC1A7, SLC29A2, SLC2A4, SMAD3, SMARCA5, SMARCC1, SNRPD3, SNRPF, SPAG4, SPINK2, SRP72, SRPRB, SRRD, SSRP1, STT3A, STXBP5L, STYK1, SULT4A1, TACC3, TFAP2C, TFG, THBS4, TMBIM6, TMPRSS11E, TNRC6B, TOM1, TRIB3, TRMT1, TRMT44, TRPC3, TSPYL1, TUBB2B, UQCR11, UQCRQ, VEZT, WNT1, WTAP, YARS2, ZMYND8, ZNF232, ZNF292, ZNF507, ZNF717, ZNF780B, ZNF821
